Source: Rummagene, which extracts columns of genes from supplementary tables. Genes are given as human symbols even where the study used another organism, and not in the table's order.

Genes (7): ZNF143 CCND1 JUN CCNB1 CCNE1 GAPDH MYC
Column: CBF-44-e70320-s001.docx-3-Antibody_name

Paper: PMC13643501
